Paper: PMC5301402
Source: Rummagene, which extracts columns of genes from supplementary tables. Genes are given as human symbols even where the study used another organism, and not in the table's order.

Column: 12711_2017_296_MOESM11_ESM.docx-0-Gene
Genes (92): ABCA1, ADAMTS9, ADRB3, AGPAT2, AGT, APOB, BCL2, BMP2, BMPR1A, BMPR2, BSCL2, BTNL2, CALCRL, CAV1, CAVIN1, CCDC92, CEBPA, CMIP, COBLL1, CPEB4, CRTC1, DCST2, EN1, EYA2, FAM13A, FASN, FGFR4, FTO, GDF5, GORAB, GPC4, GRB14, HMGA1, HMGA2, HOXA10, HOXA11, HOXA4, HOXA5, HOXC13, HOXC8, HOXC9, HSD17B4, IGF2BP1, IL6, IRS1, JUND, KCNJ2, KLF13, LEKR1, LEP, LHFPL6, LHX2, LMNA, LPP, LY86, MAP3K1, MC4R, MEIS1, MSC, MSRA, NFE2L3, NKX2-6, NMU, NR2F1, NRXN3, PBRM1, PEMT, PLA2G6, PLXND1, PPARG, RBP4, RFX7, RREB1, RSPO3, SEC16B, SERPINE1, SFXN2, SHOX2, SIRT1, SMAD6, SNX10, SPRY2, STAB1, TFAP2B, TMEM18, TOMM40, TRIB2, TUFM, TWIST1, VEGFA, WARS2, ZNRF3

Column: 12711_2017_296_MOESM9_ESM.docx-0-Candidate_gene_SNP
Genes (24): ABITRAM, ALOX5AP, ASNSD1, BEX5, BMP2, CAST, CBS, COL15A1, CTSB, EMG1, FABP4, FGF9, FMO3, LASP1, LYRM4, NELL1, PDGFD, PPP1CC, PRNP, SLIT2, TMEM63A, VRTN, WIPI1, ZBED1

Column: 12711_2017_296_MOESM6_ESM.docx-0-Gene_1
Genes (9): ASIP, BNC2, EDN3, FRY, KIT, MC1R, MITF, SOX10, TYRP1

Column: 12711_2017_296_MOESM10_ESM.docx-0-Gene_symbol
Genes (161): ACD, ADAM17, ADAMTS20, AP3B1, AP3D1, APC, ARCN1, ATOX1, ATP7A, ATP7B, ATRN, BCL2, BLOC1S3, BLOC1S4, BLOC1S6, BMPR1A, BMPR1B, BRCA1, CASP3, CITED1, DOCK7, DPH1, DRD2, DST, DTNBP1, ECE1, EDAR, EDARADD, EDNRB, EED, EGFR, ELOVL3, ELOVL4, EN1, ERCC2, FAS, FGF5, FGFR2, FIG4, FKBP8, FOXD3, FOXN1, FREM2, FZD4, GAS1, GATA3, GGT1, GLI3, GNA11, GNAQ, GNPAT, GPC3, GPNMB, GPR143, GPR161, HELLS, HEPH, HERC2, HPS1, HPS3, HPS4, HPS5, HPS6, HS2ST1, IHH, IRF4, ITGB1, JMJD6, KRT1, KRT17, KRT4, KRT75, L1CAM, LEF1, LMX1A, LYST, MAB21L2, MAP2K1, MBTPS1, MCHR1, MCOLN3, MED1, MGRN1, MLPH, MPZL3, MREG, MYC, MYO5A, MYO7A, NDP, NF1, NOTCH1, NOTCH2, NR2E1, NTRK1, OAT, OCA2, OSTM1, OTX2, PAH, PAX2, PAX3, PAX6, PCBD1, PDGFB, PDGFC, PDGFRA, PDPK1, PHACTR4, PITX3, PMCH, POLG, POLH, POMC, PTS, PYGO1, RAB27A, RAB38, RABGGTA, RB1, RBP1, RECQL4, RPL24, RPS19, RPS20, RS1, RXRA, S1PR2, SEMA3C, SEMA4A, SFXN1, SHROOM2, SLC16A7, SLC24A4, SLC24A5, SLC31A1, SLC45A2, SLC7A11, SMARCA5, SMCHD1, SNAI2, SOX18, SOX2, SUFU, TBX10, TBX15, TFAP2A, TIMP3, TPCN2, TRAF6, TRAPPC6A, TRPM7, TUB, UNC119, VLDLR, VPS33A, VSX2, WNT1, WNT3A, ZBTB17, ZIC2
